Paper: PMC11981801
Source: Rummagene, which extracts columns of genes from supplementary tables. Genes are given as human symbols even where the study used another organism, and not in the table's order.

Column: main.nxml-Table_2-Criteria; main.nxml-Table_5-Criterion; main.nxml-Table_6-Criterion; main.nxml--Criteria
Genes (8): C5, C7, C9, C4A, C6, C3, C2, C12orf57
